Paper: PMC10122851
Source: Rummagene, which extracts columns of genes from supplementary tables. Genes are given as human symbols even where the study used another organism, and not in the table's order.

Column: jir-16-1711.nxml--Gene_symbol
Caption: of nine hub genes (Figure 3E). Details of these hub genes are shown in **Table 3**  Hub GenesIL1BDDX3XNLRP3NLRP9AIM2CASP8P2RX7CARD8IFI16
Genes (9): AIM2, CARD8, CASP8, DDX3X, IFI16, IL1B, NLRP3, NLRP9, P2RX7
